Paper: PMC4077721
Source: Rummagene, which extracts columns of genes from supplementary tables. Genes are given as human symbols even where the study used another organism, and not in the table's order.

Column: nihms539023.pdf-2-Gene
Genes (27): ARL9, CASP1, CXCL16, CXCL8, HERC5, HERC6, HFE, HLA-B, IFI35, IFI44, IFIH1, IFIT3, ISG20, LRRC17, MX1, OAS2, OASL, PLAAT4, PLCG2, PMAIP1, PSMB8, PSMB9, SLC15A3, TNFRSF1B, UBE2L6, ZC3HAV1, ZMYND15

Column: NIHMS539023-supplement-1.pdf-0-MKX
Caption: or no genes that inhibited virus infection by more than 50% (Fig. 1b and **Supplementary Tables 1 and 2**)
Genes (73): ABLIM3, ADAMDEC1, ADAR, ADM, AHNAK2, AKT3, APOL6, ARHGEF3, ATF3, ATP10D, BCL3, CCNA1, CCR1, CD80, CEBPD, CLEC4D, CX3CL1, DTX3L, DUSP5, EHD4, ERLIN1, GAK, GBP3, HERC6, HES4, IFI44L, IFI6, IFIT1, IFIT2, IFITM3, IFNLR1, IL15RA, IL1R1, IL1RN, IL6ST, IMPA2, JAK2, LEPR, LIPA, MAFB, MCOLN2, MICB, MT1F, MT1G, MT1H, MT1M, MX1, NCF1, NPAS2, NT5C3A, OGFR, PPM1K, RASSF4, RBCK1, RNF114, SLC15A3, SPATS2L, STAT1, STAT2, SUN2, TAP2, TCF7L2, TDRD7, TENT5A, THBD, TMEM268, TNFAIP3, TRAFD1, TRIM14, TRIM21, TRIM34, WHAMM, ZNF385B

Column: NIHMS539023-supplement-1.pdf-0-P2RY6
Caption: or no genes that inhibited virus infection by more than 50% (Fig. 1b and **Supplementary Tables 1 and 2**)
Genes (73): ADM, AKT3, ARG2, ARHGEF3, BCL2L14, BCL3, CCDC92, CCL19, CD163, CD74, CES1, CXCL10, CXCL9, CYP1B1, DEFB1, DYNLT1, EIF3L, FCGR1A, FUT4, FZD5, G6PC1, GBP1, HELZ2, HES4, HLA-C, HLA-F, HSH2D, IFI27, IFI6, IFIH1, IFITM1, IFNLR1, IL15, IL1RN, IRF2, IRF7, LAMP3, LEPR, LGALS3, LMO2, MAB21L2, MAP3K14, MCUB, MICB, MKX, MT1F, MT1X, MYD88, NAMPT, OAS3, OASL, OGFR, PIM3, PLIN2, PPM1K, PRKD2, PSMB9, PTMA, RBCK1, SAMD4A, SLC25A28, STAP1, STARD5, STAT2, THBD, TMEM255A, TNFRSF10A, TRIM14, TRIM25, TYMP, UNC93B1, YBX3, ZBP1

Column: NIHMS539023-supplement-1.pdf-0-TRIM14
Caption: or no genes that inhibited virus infection by more than 50% (Fig. 1b and **Supplementary Tables 1 and 2**)
Genes (75): AIM2, ALYREF, ANGPTL1, ANXA2R, AQP9, ATF3, BCL3, BST2, CCDC92, CCL19, CD69, CD9, CES1, CLEC4D, CRY1, DHX58, EHD4, EIF2AK2, EPAS1, ETV7, FBXO6, FCGR1A, FUT4, GALNT2, GBP5, GCH1, GJA4, HES4, HLA-F, HLA-G, HPSE, IFI35, IFIH1, IFIT1, IFITM3, IFNLR1, IRF2, IRF7, LAMP3, LRG1, MAP3K14, MICB, MSR1, MT1X, MYD88, OGFR, PLEKHA4, PML, PSMB9, RAB27A, RASSF4, RBCK1, RBM25, RIGI, RNF114, SAMD4A, SCARB2, SECTM1, SLC15A3, SLC16A1, SMAD3, SOCS1, SPSB1, STARD5, TENT5C, THBD, TLR3, TMEM255A, TNFAIP3, TRIM25, TRIM5, WHAMM, YBX3, ZBP1, ZC3HAV1

Column: NIHMS539023-supplement-1.pdf-0-SLC15A3
Caption: or no genes that inhibited virus infection by more than 50% (Fig. 1b and **Supplementary Tables 1 and 2**)
Genes (75): AIM2, ALDH1A1, ALYREF, ANGPTL1, APOL1, AQP9, ATF3, BST2, CCDC92, CCR1, CD274, CD69, CD9, CES1, CLEC4D, CLEC4E, EHD4, FCGR1A, FUT4, GAK, GALNT2, GCH1, GJA4, HELZ2, HES4, HLA-F, HPSE, IFIH1, IFIT5, IFITM1, IFITM2, IFITM3, IRF2, IRF7, JUNB, LAMP3, LGMN, LRG1, MAP3K14, MAP3K5, MCOLN2, MICB, MSR1, MT1X, NEURL3, NMI, OGFR, PABPC4, PSMB9, RAB27A, RASSF4, RETREG1, RIGI, RNF114, RNF213, SAMD4A, SECTM1, SMAD3, SOCS1, SOCS2, STARD5, STAT2, TAP1, THBD, TIMP1, TLR3, TMEM255A, TMEM268, TRAFD1, TREX1, TRIM14, TRIM25, TRIM5, WHAMM, ZC3HAV1

Column: NIHMS539023-supplement-1.pdf-0-IRF2
Caption: or no genes that inhibited virus infection by more than 50% (Fig. 1b and **Supplementary Tables 1 and 2**)
Genes (70): ADM, AIM2, ALYREF, ARG2, ARHGEF3, BAG1, BCL3, CCNA1, CCND3, CD74, CEBPD, CLEC2B, CREB3L3, DDIT4, EHD4, FNDC4, FUT4, GAK, HES4, HLA-E, HLA-F, HPSE, IFI30, IFI6, IFITM2, IFITM3, IFNLR1, IGFBP2, IL1RN, IMPA2, IRF7, JUNB, MAB21L2, MAP3K14, MAX, MCOLN2, MICB, MT1F, MT1G, MT1H, MT1M, MX1, NRN1, NT5C3A, P2RY6, PPM1K, PTMA, RASSF4, RETREG1, RGS1, SCO2, SECTM1, SERPINE1, SLC15A3, SPSB1, SSBP3, STAP1, STARD5, STAT1, STAT2, SUN2, TAGAP, TBX3, TIMP1, TMEM255A, TREX1, TRIM25, WHAMM, ZBP1, ZNF385B

Column: NIHMS539023-supplement-1.pdf-1-Gene
Caption: or no genes that inhibited virus infection by more than 50% (Fig. 1b and **Supplementary Tables 1 and 2**)
Genes (81): ALDH1A1, ALYREF, ANKRD22, APOL6, AQP9, B2M, BLVRA, BMAL1, CCL19, CCNA1, CCND3, CD274, CD69, CLEC2B, CSRNP1, CTCFL, CX3CL1, DYNLT1, ELF1, ENPP1, FBXO6, FNDC3B, FNDC4, GAK, GBP3, GCA, GEM, GK, GLIPR2, GMPR, GTPBP2, HELZ2, IFI35, IFIT5, IFITM3, IFNGR1, IFNLR1, IGFBP2, IL1RN, ISG15, LAMP3, LGALS3, LIPA, LY6E, MAB21L2, MAX, MSR1, MT1G, MT1H, MT1M, MTHFD2L, NAMPT, NCF1, NEURL3, NRN1, OASL, ODC1, OGFR, PDK1, PFKFB3, PHF11, PLAAT4, PMM2, PNRC1, PPM1K, RBCK1, RTCB, SCO2, SECTM1, SERPINB9, SERPING1, SLC25A28, SLC25A30, SOCS1, STAT1, STAT2, UBE2L6, UNC93B1, USP18, WHAMM, YBX3

Column: NIHMS539023-supplement-1.pdf-2-Gene
Caption: or no genes that inhibited virus infection by more than 50% (Fig. 1b and **Supplementary Tables 1 and 2**)
Genes (80): ABLIM3, ABTB2, AHNAK2, APOL1, APOL2, ARG2, BATF2, CD38, CD74, CD9, CES1, CLEC4D, COMMD3, CPT1A, CREB3L3, CXCL10, CXCL9, CYP1B1, DHX58, DTX3L, EIF3L, ERLIN1, ETV7, G6PC1, GBP1, GCH1, GPATCH11, GTPBP1, HLA-E, IDO1, IFI27, IFI44, IFI6, IFIT2, IFITM2, IFITM3, IL15, IL17RB, IL1R1, IRF9, JADE2, LAP3, LGALS9, LGMN, LMO2, MAP3K5, MCL1, MCOLN2, MCUB, MICB, MVB12B, MX1, NMI, PARP12, PDGFRL, PNPT1, PSMB8, PUS1, PXK, SAMHD1, SERPINE1, SLC15A3, SLFN5, SPATS2L, SPTLC2, SSBP3, ST3GAL4, SUN2, TAP1, TCF7L2, THBD, TMEM255A, TMEM268, TMEM51, TNFAIP6, TRIM34, ULK4, UPP2, VEGFC, VMP1

Column: NIHMS539023-supplement-1.pdf-3-Gene
Caption: or no genes that inhibited virus infection by more than 50% (Fig. 1b and **Supplementary Tables 1 and 2**)
Genes (82): ABCA9, ADAR, AIM2, AMPH, BCL2L14, BUB1, C4orf33, CASP1, CASP7, CCL4, CCL5, CCL8, CD80, CDK17, CEBPD, CFB, CHMP5, CMTR1, COXFA4L3, CRP, CRY1, CXCL11, DCP1A, DEFB1, DEPP1, ETV6, FAM241A, FKBP5, GBP4, GJA4, GLRX, GPX2, HEG1, HES4, HESX1, HLA-F, HLA-G, IFI44L, IFIT3, IL6ST, JAK2, JUNB, KIAA0040, MAFB, MS4A4A, MT1X, MX1, NDC80, NOD2, OAS2, OAS3, OPTN, P2RY6, PADI2, PLEKHA4, PLSCR1, PMAIP1, PRAME, PSMB9, PTMA, RNASE4, RNF114, RNF19B, RNF213, RPL22, RTP4, SAA1, SAMD4A, SNN, SP110, TAGAP, TAP2, TDRD7, TLR3, TNFSF10, TRAFD1, TRIM14, TRIM38, TRIM5, VAMP5, WARS1, XAF1

Column: NIHMS539023-supplement-1.pdf-4-Gene
Caption: or no genes that inhibited virus infection by more than 50% (Fig. 1b and **Supplementary Tables 1 and 2**)
Genes (9): ARHGEF3, DDX3X, IFI6, ISG20, PIM3, SMAD3, TFEC, TRIM25, TXNIP

Column: NIHMS539023-supplement-1.pdf-4-Z_Gene_2
Caption: or no genes that inhibited virus infection by more than 50% (Fig. 1b and **Supplementary Tables 1 and 2**)
Genes (30): AMPH, ANKFY1, APOBEC3A, APOL1, BUB1, CCL4, CFB, CHMP5, DDIT4, DTX3L, DUSP5, EPAS1, GALNT2, IL6ST, IRF9, MAFB, MARCKS, MCL1, MCOLN2, MVB12B, MX2, NAPA, PABPC4, PARP12, PLSCR1, RNASE4, RNF213, RNF24, SNN, TMEM268

Column: NIHMS539023-supplement-1.pdf-5-Unnamed_1
Caption: or no genes that inhibited virus infection by more than 50% (Fig. 1b and **Supplementary Tables 1 and 2**)
Genes (79): ADAR, ANGPTL1, APOL1, AQP9, BATF2, BCL3, BMAL1, BST2, C4orf33, CCDC92, CCL8, CCR1, CD38, CD69, CD80, CD9, CDKN1A, COXFA4L3, CXCL10, CYP1B1, DEPP1, FCGR1A, GBP1, GBP2, GCH1, GEM, GLIPR2, GPATCH11, HELZ2, HPSE, IDO1, IFI35, IFI6, IFIT3, IFITM1, IFITM2, IFITM3, IRF2, IRF7, LMO2, MAFF, MAP3K14, MICB, MS4A4A, MSR1, MT1X, P2RY6, PDGFRL, PDK1, PHF11, PIM3, PLIN2, PLSCR1, PRAME, PSMB8, PSMB9, RETREG1, RNF114, RNF19B, RPL22, RTP4, SAMHD1, SERPINB9, SLC15A3, SNN, SOCS1, SOCS2, SP110, SPTLC2, STARD5, STAT2, TAP1, TENT5C, TRIM21, TRIM25, TRIM56, WARS1, WHAMM, YBX3

Column: NIHMS539023-supplement-1.pdf-5-Unnamed_4
Caption: or no genes that inhibited virus infection by more than 50% (Fig. 1b and **Supplementary Tables 1 and 2**)
Genes (79): ADM, AIM2, AKT3, ALYREF, AQP9, ATF3, B4GALT5, BCL3, BTN3A3, CD38, CD74, CD9, CDK17, CLEC2B, CLEC4D, COXFA4L3, CYP1B1, DHX58, EHD4, EPSTI1, ETV6, FFAR2, FUT4, GALNT2, GBP1, GBP5, GMPR, HEG1, HELZ2, HPSE, IFI35, IFI6, IFIT2, IFIT5, IRF1, IRF2, IRF7, JUNB, LGALS9, MAP3K14, MICB, MSR1, MYD88, NCOA3, NFIL3, NRN1, OGFR, P2RY6, PFKFB3, PIM3, PLEKHA4, PML, PRAME, PSMB8, PSMB9, RASSF4, RGS1, S100A8, SAMD4A, SAMHD1, SCO2, SERPING1, SLC16A1, SLC1A1, SMAD3, SOCS1, SPSB1, SPTLC2, STAT2, THBD, TMEM255A, TMEM51, TRIM25, TXNIP, TYMP, UNC93B1, VEGFC, WARS1, ZNF385B

Column: NIHMS539023-supplement-1.pdf-5-Unnamed_7
Caption: or no genes that inhibited virus infection by more than 50% (Fig. 1b and **Supplementary Tables 1 and 2**)
Genes (79): ABLIM3, ADAR, ALYREF, ANXA2R, AQP9, ATP10D, B2M, B4GALT5, BCL2L14, C1S, CCR1, CD163, CHMP5, CLEC4D, CLEC4E, CX3CL1, ETV6, FAM241A, FCGR1A, GBP3, GCA, GLRX, HLA-F, HPSE, IFIT2, IFITM3, IFNLR1, IL15, IL15RA, IL17RB, IL6ST, IRF1, IRF2, IRF7, IRF9, ISG20, JAK2, LEPR, LGMN, LY6E, MARCKS, MICB, MX1, NCF1, NCOA3, NMI, OAS3, OASL, OGFR, OPTN, PLAAT4, PLSCR1, PNRC1, PPM1K, PRKD2, PSMB9, PTMA, RASSF4, RBCK1, RETREG1, RNF213, SAMD4A, SLC15A3, SLC16A1, SLC25A30, SMAD3, SNN, STARD5, STAT2, TAP1, TBX3, TENT5A, THBD, TRIM14, TRIM25, TRIM34, UNC93B1, VCL, WHAMM

Column: NIHMS539023-supplement-1.pdf-5-Unnamed_10
Caption: or no genes that inhibited virus infection by more than 50% (Fig. 1b and **Supplementary Tables 1 and 2**)
Genes (77): ANXA2R, ARG2, B2M, BCL2L14, BMAL1, C4orf33, CCL5, CCR1, CD274, CD9, CFB, CLEC4E, CMTR1, CRY1, CYTH1, DHX58, DYNLT1, EHD4, EIF2AK2, ETV7, EXT1, FZD5, G6PC1, GALNT2, GBP4, GEM, GLIPR2, GPX2, HPSE, IFI27, IFIT2, IFITM3, IFNLR1, IL15, IRF1, IRF2, IRF7, JADE2, KIAA0040, LAP3, LGALS3, LRG1, LY6E, MAP3K14, MAP3K5, MCL1, MCUB, MT1X, MTHFD2L, MX1, MYD88, NCOA3, NDC80, NMI, NPAS2, NRN1, OPTN, PMAIP1, PNPT1, PSMB9, RETREG1, RPL22, SAA1, SERPINB9, SNN, SOCS1, SOCS2, ST3GAL4, TAP1, TFEC, TLR3, TMEM140, TRAFD1, UBE2L6, VAMP5, VMP1, YBX3

Column: NIHMS539023-supplement-1.pdf-6-Gene
Caption: or no genes that inhibited virus infection by more than 50% (Fig. 1b and **Supplementary Tables 1 and 2**)
Genes (81): ADM, ANKFY1, ANKRD22, APOL1, ATF3, B4GALT5, BAG1, BST2, CASP7, CCR1, CD274, CD38, CD69, CDK18, CEBPD, CES1, CFB, CHMP5, CLEC4D, CMTR1, CPT1A, CSRNP1, DHX58, DUSP5, ELF1, ERLIN1, FFAR2, FNDC4, GBP5, GLIPR2, GLRX, GMPR, HES4, HLA-C, IFI6, IFNGR1, IL1RN, IMPA2, ISG20, LIPA, LMO2, MAFB, MASTL, MAX, MCL1, MT1F, MT1M, MYOF, NAPA, NCF1, NPAS2, NT5C3A, OAS2, OPTN, PABPC4, PARP12, PDGFRL, PIM3, PLSCR1, PNRC1, PRAME, PSMB8, PSMB9, RAB27A, RASSF4, RNASE4, SIRPA, SPSB1, SPTLC2, STAT1, THBD, TLR3, TMEM140, TMEM51, TRAFD1, ULK4, USP18, WHAMM, XAF1, YBX3, ZNF385B

Column: NIHMS539023-supplement-1.pdf-7-Gene
Caption: or no genes that inhibited virus infection by more than 50% (Fig. 1b and **Supplementary Tables 1 and 2**)
Genes (79): ANGPTL1, APOBEC3A, ARHGEF3, BLVRA, BTN3A3, CCL5, CDK17, CNP, COMMD3, CRP, CRY1, CXCL10, CYTH1, DCP1A, DDIT4, DDX3X, DEFB1, DEPP1, EHD4, EIF3L, ENPP1, EPSTI1, FCGR1A, GBP2, GBP4, GJA4, GPATCH11, GTPBP2, HEG1, HESX1, HLA-F, HPSE, IDO1, IFI27, IFI35, IFI44, IFI44L, IFIT3, IFIT5, IFITM1, IL17RB, IRF9, JUNB, LGALS9, LGMN, MAFF, MSR1, MTHFD2L, MVB12B, MYD88, NAMPT, NMI, PLAAT4, PLEKHA4, PNPT1, PPM1K, RETREG1, RGS1, RNF114, RNF19B, RNF213, RPL22, RTCB, SAMHD1, SCARB2, SERPINB9, SERPINE1, SERPING1, SNN, SP110, STARD5, STEAP4, TAP1, TAP2, TIMP1, TNFSF10, TREX1, TRIM21, TXNIP

Column: NIHMS539023-supplement-1.pdf-8-Gene
Caption: or no genes that inhibited virus infection by more than 50% (Fig. 1b and **Supplementary Tables 1 and 2**)
Genes (82): ABTB2, AIM2, ALDH1A1, AMPH, APOL6, ARG2, B2M, BATF2, BCL2L14, BMAL1, BUB1, C4orf33, CCDC92, CCL19, CCL4, CCL8, CD74, CD80, CD9, CLEC4E, COXFA4L3, CTCFL, CXCL9, CYP1B1, DTX3L, DYNLT1, EIF2AK2, EXT1, FBXO6, FKBP5, G6PC1, GBP1, GCH1, GEM, GK, HELZ2, HK2, HLA-E, HLA-G, HSH2D, IFI16, IFIT1, IFNLR1, IGFBP2, ISG15, JADE2, KIAA0040, LAP3, LGALS3, MAB21L2, MS4A4A, MT1X, NDC80, NFIL3, NRN1, P2RY6, PADI2, PDK1, PFKFB3, PLIN2, PML, PMM2, PUS1, PXK, SAMD4A, SOCS2, SSBP3, ST3GAL4, STAP1, TLK2, TMEM255A, TNFAIP6, TRIM38, TRIM5, TYMP, UBE2L6, UPP2, VAMP5, VEGFC, VMP1, WARS1, ZBP1

Column: NIHMS539023-supplement-1.pdf-9-LINCR
Caption: or no genes that inhibited virus infection by more than 50% (Fig. 1b and **Supplementary Tables 1 and 2**)
Genes (29): APOL2, CCL2, CREB3L3, EPAS1, ETV6, ETV7, FUT4, FZD5, GTPBP1, GZMB, LAMP3, LRG1, LY6E, MAP3K5, MCOLN2, MCUB, MKX, PI4K2B, S100A8, SCO2, SECTM1, SLC15A3, SLC1A1, SLC25A28, SLFN5, SMAD3, SOCS1, TFEC, TRIM14
